Gene lists read by software from the paper's tables and supplementary files (Rummagene). Names were converted to human gene symbols, whatever the organism studied; row order is not kept.

Genes (9): BAALC, COL10A1, PHACTR3, MAGEA11, PLPP4, CHRNA1, LRRC17, ADGRE1, C1QTNF12
Column: jbr-29-05-397.nxml--Up-regulated_in_OSCC
Caption: which was down-regulated >1,700-fold. The 10 most up-regulated and down-regulated mRNAs are shown in **Table 2**  The 10 most up-regulated and down-regulated mRNAs in OSCCmRNATCHHSYTL4EPHX3KRT33BCTTNBP2ESYT3NCRNA00162SYTL5CACNB4CRTAC1

Genes (9): CTTNBP2, SYTL4, CACNB4, KRT33B, ESYT3, EPHX3, SYTL5, TCHH, CRTAC1
Column: jbr-29-05-397.nxml--Unnamed_3

Paper: PMC4585435
